Gene lists read by software from the paper's tables and supplementary files (Rummagene). Names were converted to human gene symbols, whatever the organism studied; row order is not kept.

Genes (6): DSP, MYH7, NEXN, RBM20, TNNC1, TNNT2
Column: v1.xml-Table_1-Gene

Paper: PMC7614766
